Source: Rummagene, which extracts columns of genes from supplementary tables. Genes are given as human symbols even where the study used another organism, and not in the table's order.

Genes (5): ARHGDIB IRAG2 IRS4 POU2AF1 TCL1A
Column: entropy-21-00242.nxml--Ensembl_ID; entropy-21-00242.nxml--Gene_Symbol
Caption: TCL1A [32,33], POU2AF1, ARHGDIB [34,35,36], LRMP and IRS4 [37,38,39] were the most variable genes (**Table 7**)  Top five differentially expressed genes obtained from DEF in the “Wang” datasetTCL1APOU2AF1ARHGDIBLRMPIRS4

Paper: PMC7514722
